Source: Rummagene, which extracts columns of genes from supplementary tables. Genes are given as human symbols even where the study used another organism, and not in the table's order.

Genes (37): ACACB, ACP6, ACSL1, ACSS3, ADH1B, AK5, ALDH3B2, AMY1B, CA1, CES1, CKMT1B, CKMT2, CYP1A1, CYP2A13, CYP4F3, DBH, GK2, GUCY2D, HPD, IDO2, KYNU, LPL, LRAT, MARS2, MGLL, MGST1, NT5C1A, P4HA2, PCCB, PDE1A, PLA2G2A, PLA2G2D, POLR1A, PRPS1L1, RPE65, SGPP2, UGT2B7
Column: thnov14p3439s1.pdf-7-RDH8

Genes (37): ACADL, ACHE, ACSS1, ACY3, ADCY1, ADH7, ALDH1A2, ALOX12, AMY1A, ASPA, ASS1, CHST13, CYP2B6, CYP2J2, CYP4A11, CYP4A22, DGAT2, DHDH, DHRS9, GGT6, GPX3, GSTA1, GSTT2, MIOX, PIK3C2G, PIP5K1B, PLA2G4E, PLA2G5, PLA2G6, PLCD3, PLCG2, PNLIPRP2, SGMS2, SPHK1, UGT8, UROC1, WARS1
Column: thnov14p3439s1.pdf-7-GLUD2

Genes (23): ALX3, ARSF, CCKBR, CHRNA5, ECEL1, EDN2, FA2H, FBXO43, FOLR1, GP2, GPR31, H2BC14, KRT78, OMP, OR13C2, PLAAT3, RAC3, RNF112, SHROOM3, SKA1, TERT, ULBP2, ZYG11A
Column: thnov14p3439s1.pdf-8-Genes

Genes (18): AFF4, ASCL1, BMAL1, CBX2, EGR2, ELF1, IRF5, KLF5, LIN9, MXI1, MYBL2, NCAPG, NR3C1, PAX5, PAX6, PPARG, RARG, RFX2
Column: thnov14p3439s1.pdf-12-TFs

Genes (6): ACHE, ALDH1A2, ALDH3B1, ASS1, CYP2B6, FMO2
Column: thnov14p3439s1.pdf-12-kPMGs

Genes (8): RFX2, SMAD3, SOX4, STAT6, TCF7L1, TCF7L2, TEAD4, WWTR1
Column: thnov14p3439s1.pdf-13-RFX2

Paper: PMC11209723
